Paper: PMC9161465
Source: Rummagene, which extracts columns of genes from supplementary tables. Genes are given as human symbols even where the study used another organism, and not in the table's order.

Column: 13046_2022_2391_MOESM2_ESM.docx-0-Gene_Symbol
Caption: All the plasmids, which include circPDE5A, FOXO4, eIF4A**3**  Additional file 2
Genes (18): CCZ1, WTAP, PAG1, ABHD17A, GPSM2, PERM1, FOXO4, POLR2J2, PLXNA3, CXorf49, TNS1, GAPDH, TMEM259, LNPEP, SMN1, PDE5A, EIF3C, GSTT4

Column: 13046_2022_2391_MOESM2_ESM.docx-2-Antibody
Caption: All the plasmids, which include circPDE5A, FOXO4, eIF4A**3**  Additional file 2
Genes (9): METTL14, METTL3, EIF3C, FOXO4, WTAP, GAPDH, YTHDF1, EIF4A3, AKT1

Column: 13046_2022_2391_MOESM3_ESM.xls-down_T_vs_N-Unnamed_14
Caption: array in five paired samples of PCa by Arraystar Human circRNA array (Supplementary Table S**1**)  Additional file 3
Genes (21): TRAPPC4, CAPRIN1, MDGA1, ZNF646, TADA2A, JADE3, FRMD4A, DAG1, SLC45A4, GREB1L, ALDH1A2, PDE5A, GPR137B, HERC4, TFDP2, MCU, HP1BP3, NEMF, POLR3C, AATF, SIAE
